Paper: PMC4774911
Gene lists read by software from the paper's tables and supplementary files (Rummagene). Names were converted to human gene symbols, whatever the organism studied; row order is not kept.

Column: pone.0149996.s004.xlsx-Table_1-Unnamed_1
Caption: Kinobeads profiling of TCAMS compounds in K562 cell extracts.This Microsoft Excel file includes a table of the experimental setup and apparent dissociation constants determined by taking into account protein depletion by the beads.(XLSX)  Click here for additional data file
Genes (184): AAK1, ABL1, ABL2, ACVR1, ACVR1B, ACVR2B, ADCK1, AKT2, ARAF, AURKA, AURKB, AXL, BCR, BMP2K, BMPR1A, BMPR2, BMX, BRAF, BTK, BUB1, CAMK2A, CAMK2D, CAMK2G, CAMKK2, CDC42BPG, CDK10, CDK11B, CDK12, CDK17, CDK2, CDK5, CDK6, CDK7, CDK9, CHEK1, CHEK2, CHUK, CIT, CLK1, COQ8A, CSK, CSNK1A1, CSNK1D, CSNK1E, CSNK2A1, CSNK2A2, DDR1, DSTYK, DYRK1A, EIF2AK4, EPHB4, EPHB6, ERN1, FER, FRK, FYN, GAK, GSK3A, GSK3B, HIPK1, HIPK2, IKBKB, IKBKE, ILK, IRAK1, IRAK4, ITK, JAK1, JAK2, KIT, LATS1, LIMK1, LIMK2, LRRK2, LYN, MAP2K1, MAP2K2, MAP2K3, MAP2K4, MAP2K5, MAP3K1, MAP3K11, MAP3K2, MAP3K20, MAP3K3, MAP3K4, MAP3K5, MAP3K6, MAP3K7, MAP4K2, MAP4K4, MAP4K5, MAPK1, MAPK14, MAPK3, MAPK6, MAPK7, MAPK8, MAPK9, MAPKAPK3, MAPKAPK5, MARK2, MARK3, MARK4, MAST3, MASTL, MELK, MERTK, MINK1, MKNK1, MYLK3, NEK1, NEK2, NEK3, NEK6, NEK9, NLK, NTRK1, OXSR1, PAK4, PDPK1, PHKG2, PIK3C3, PIK3R4, PIKFYVE, PIM1, PIM2, PIP4K2A, PIP4K2B, PIP4K2C, PKMYT1, PLK1, PLK4, PRKAA1, PRKACA, PRKACB, PRKCA, PRKCB, PRKCD, PRKCI, PRKCQ, PRKD2, PRKD3, PRKDC, PRKX, PTK2, PTK2B, RIOK2, RIPK2, RPS6KA1, RPS6KA3, RPS6KA5, RPS6KB1, SIK2, SLK, SRC, STK10, STK11, STK16, STK17A, STK17B, STK3, STK38, STK38L, STK39, STK4, STRADA, SYK, TAOK1, TAOK2, TAOK3, TBK1, TEC, TGFBR1, TNIK, TNK1, TNK2, TP53RK, TTK, TYK2, ULK1, ULK3, WEE1, YES1
